Paper: PMC7331669
Gene lists read by software from the paper's tables and supplementary files (Rummagene). Names were converted to human gene symbols, whatever the organism studied; row order is not kept.

Column: 41598_2020_67669_MOESM1_ESM.docx-1-Most_Intensity-Dependent_Proteins_n_22_2
Caption: Plasma concentrations of 1,305 proteins (see SI Table **S1**)  Supplementary information 1
Genes (65): CXCL12, H2AC25, APOA1, IL15RA, PDE7A, TNFRSF1A, CEBPB, CST7, MMP17, ETHE1, IL6, DCN, BDNF, PRKCZ, CCL23, APOB, RSPO3, PSPN, WIF1, HSPA8, ENPP7, TEK, SPOCK2, BOC, SEMA5A, FGF9, P4HB, EFNB2, VWF, FGF18, IL23R, FCAR, HSPA1A, FABP3, BCAN, CHRDL1, GFRA3, CCDC80, H2BC21, H3C1, CHIT1, SAA1, GPI, ANXA5, BMPR1A, H2AZ1, NTN1, IL1B, PLAT, STAT3, IL22RA1, FRZB, CTLA4, IL22, SPHK2, NLGN4X, EFNB3, CTSZ, PRKCD, GSTP1, DDC, CCL14, FGF20, SIGLEC1, S100A7

Column: 41598_2020_67669_MOESM2_ESM.xlsx-Master_Data_Input_Sheet_2-Unnamed_4
Caption: Supplementary information 2
Genes (1219): OCIAD1, ALDOA, AKT2, PPIF, MFGE8, MAPKAPK3, EIF5A, FGFR2, NAGK, PFDN5, FGG, ENPP7, SNAP25, EPHB4, SPINT1, KDR, GSTP1, WFIKKN2, ANGPTL3, CDH6, CFD, CRK, BAD, FGF18, CADM3, APOL1, IL24, RAC3, IDUA, ADIPOQ, HSPA1A, LMNB1, BGN, MICA, HINT1, THBS2, TNNI3, SPARCL1, METAP2, PF4, SERPINA1, CCL24, CD200R1, MMP13, MAP2K4, ARTN, SIGLEC6, FGF19, YWHAB, PROK1, OLR1, GFRA1, BMP6, LMAN2, CD38, AIF1, CTSD, NRP1, SERPINE2, F7, FGF8, EIF5, RPS7, C1R, CHEK1, DAPK2, IL1R1, CCL26, FST, PTK2, THBS4, CTSC, XRCC6, HTRA2, ANGPT1, CTSH, C2, AGRP, ALCAM, PRDX1, PSMA6, LGMN, MFRP, F3, SPON1, FGF5, LGALS9, LAG3, IL10RA, CCL5, PTPN6, YES1, BRF1, CCDC80, IL20RA, FETUB, SFRP1, CA13, COLEC11, UBC, IL17F, STK16, AURKA, KLK4, BCL2, ICOS, NTN1, EIF4EBP2, XPNPEP1, S100A6, IL22RA2, ISLR2, ANG, PSMD7, STIP1, IL17RA, FLRT3, POR, RSPO4, ARID3A, OMD, ARG1, TK1, PDGFC, LTA, CD163, IL7, LDLR, HSP90AB1, COTL1, TPO, DLL4, KYNU, CKAP2, DUSP3, PECAM1, SSRP1, EGFR, LEPR, MST1, PRKCI, FYN, HSPD1, CTSE, TIMP2, EREG, MIF, HIBADH, MMP17, STAT6, RGMA, BCL6, TNFRSF10D, TNFRSF21, CNTFR, BMPR1A, PLG, KNG1, EFNA5, CRELD1, ADAMTS13, SFTPD, CD33, ESR1, RGMB, SCT, FABP5, EPHA1, ADSL, NOTCH1, CFL1, CDON, SHC1, FRZB, CST1, HDAC8, CCL27, CFH, BMP1, FGFR1, UNC5D, CCL18, MMP10, HAAO, PDCD1LG2, TNFRSF4, TYRO3, CAMK1D, EHMT2, NRCAM, VWF, CTSF, TNFSF8, NBL1, BPI, ENO1, TNFSF12, AK1, GPC5, PRKCA, FGF16, IL1RN, EPHA3, HBEGF, IL27RA, RARRES2, PLXNC1, TNFSF4, IL18BP, TNFSF11, NTF3, VIP, APOB, OAS1, UBE2N, IMPDH1, KPNA2, NCK1, INS, PTPN11, MASP1, SCARB2, IL16, ITIH4, TYMS, CST4, KLK5, GSN, AURKB, IL34, NME1, NXPH1, HK2, SAA1, IL22, FCGR2B, LRIG3, PDPK1, RPS6KA3, ISG15, SNRPF, SEMA6B, RAC1, BMX, CD48, NID2, A2M, CD36, CCL17, MATK, SIGLEC14, CTSV, PDXP, S100A12, FGF1, PDE1A, CBX5, NRG1, CDH1, PTEN, S100A7, DYNLRB1, IFNA7, EIF4A3, PTH, FCN3, TBP, PPID, PLA2G7, PES1, FUT5, KLK8, F10, SERPIND1, LBP, H2AZ1, KPNB1, MMP8, RPS6KA5, RAD51, CDH15, ADAMTS4, CD209, SLC25A18, ZAP70, GAS1, PEX5, SCARF1, LGALS7, CYCS, LIFR, SMOC1, SERPINA5, CSK, PPA1, AMIGO2, CCL28, CTLA4, SIGLEC9, PRKCQ, F11, F2, WIF1, EFEMP1, IRF1, AHSG, ICAM2, CXCL16, SELL, SHH, LEP, CFB, FLT3, ADAMTS15, FCGR3B, OLFM4, CCL2, IL4R, UBB, KLK11, IL13RA1, P4HB, PIAS4, MET, HRG, TNFRSF8, SFN, CMPK1, BCL2L2, TNFRSF18, CAMK2B, PAK3, SET, MUC1, HAT1, DSCAM, PIGR, NRXN1, MATN3, RBP4, TNFRSF10B, NTRK3, IFNL1, POMC, TPT1, MAPKAPK2, MIA, ADGRE2, TFF2, MMP16, SOST, LTA4H, MRC2, GFAP, RAN, GPD1, FABP1, MSTN, TYK2, PI3, NRG4, CNTN2, GPNMB, GDF9, BCAM, BIRC5, NOTCH3, CD200, CLC, CHRDL1, CD83, SMAD2, PTPN1, XCL1, MMEL1, RPSA, PLA2G1B, EPHA10, SEZ6L2, CCL25, CHEK2, NCR2, CCL19, LYZ, CCNB1, EFNB3, CLEC11A, VAV1, FAP, CD274, LCN2, CCL15, POSTN, SERPINC1, BMP10, CCL11, TNF, JUN, GNLY, LGALS3BP, FCGR2A, AIP, MED1, NCR1, SOD2, LYPD3, CMA1, BMPR2, IL1A, MDK, ICAM5, DCTN2, PLAUR, DKKL1, MMP2, DKK3, IL5, SPOCK2, LILRB2, CKB, HIPK3, ATP5PO, FUT3, PRSS2, PARK7, GRP, TNFRSF11B, SH2D1A, ARPP19, EFNA2, MAPK9, CD70, NCR3, PDE11A, NANOG, SIGLEC1, LRRTM3, PKM, CD93, REG4, MRC1, CCL14, ADAM9, SERPINA10, IGFBP5, APOA1, IL17A, NCAM1, CXCL8, NR1D1, KLKB1, PPY, LRRK2, CASP10, MST1R, RELT, SERPINF1, FASLG, PSMA2, STAT3, ARSA, CHIT1, IL5RA, IFNAR1, TNFRSF13C, MBD4, APCS, PAK5, IL2, HSPB1, TNFRSF14, LRP8, BCL2L1, HCK, LCK, HMGCR, CCL8, CAMKK1, NPPA, FCGR1A, SUMO3, ENTPD5, CCN4, CCL22, LSAMP, PAFAH1B2, DYNLL1, AMN, FN1, CNTF, SERPINA6, FGFR4, C1QBP, IFNB1, PTHLH, EGF, CLEC7A, PRSS3, CCL4L1, ICAM1, CRISP3, IL4, TSLP, PIM1, DSC2, SEMA6A, KLK3, HSPA8, ACP5, TGFBR2, HMOX2, C7, FSTL1, LGALS2, CST2, MAPK3, CTSG, CD27, CA4, SOD1, IL3, NTN4, ATP5F1B, CD177, CA10, KLRF1, GRB2, SEMA3E, PCSK7, ADCYAP1, HAVCR2, MMP1, RPS3A, CAT, RASA1, PDE9A, PLA2G2E, PTK6, FCN2, TFPI, SNCA, BDNF, TP53, IL1RAP, CAPG, IL18R1, LRPAP1, TMPRSS15, CXCL11, GSTA3, GPC3, SHBG, CXCL12, C6, COL23A1, ROBO2, PGM1, IL36B, PPBP, ADGRG5, H1-2, DDX19B, CSF1R, NOG, CAMK2A, FAM107A, CNDP1, BCL2A1, PPIB, CCL3L1, FLRT2, DBNL, HK1, SMPDL3A, ALB, PRSS27, STK17B, GCG, KREMEN2, VEGFC, STUB1, ROR1, CD109, REG1A, HNRNPA2B1, KLK7, PROS1, CADM1, IL33R, IFNA10, SLITRK1, TGFB1, B2M, SELP, AKR7A2, IL11, IL7R, GDF15, ANXA2, ERBB3, SELE, CAMK1, AIMP1, GFRA3, STAB2, LUM, CPE, SPINT2, PTGS2, MAPK1, HPGD, HSD17B1, TNFRSF19, HPX, CLIC1, MPO, ADAMTS1, GDF5, HAMP, KIF23, RTN4R, CSF3R, GFRA2, PRDX5, VCAM1, TGFB2, PRL, SPHK1, ECE1, MAP2K3, ERAP1, CD55, AGER, MB, GPI, LGALS8, ANGPT2, MATN2, F5, IL6R, ACVRL1, IGFBP7, TFF1, IL25, MSR1, LGALS3, SIGLEC7, IGF2R, TEC, BMP7, INHBA, FGF10, DDR1, PGLYRP1, MDH1, RSPO3, CDH2, EPO, PTN, SERPINA3, GRK2, EEF1B2, CDH5, MAPT, RPS27A, CD244, HMGB1, NRXN3, IL36R, EFNA4, ACY1, ING1, NTF4, ANK2, SCARF2, AGT, CNTN4, BOC, APOD, CD300C, SPARC, MAPK14, DNAJB1, EDAR, HHLA2, ZNRF3, FSTL3, LIN7B, SORCS2, OPCML, CXCL13, PA2G4, MMP9, CA9, LYN, HDGFL2, ULBP3, PRKCZ, KRAS, CNTN5, SLAMF6, YWHAZ, PRSS1, PCSK9, ELANE, IL6, PLCG1, UBE2L3, TIMP1, DYRK3, FGF4, TNFSF14, CFC1, RB1, CA2, FCER2, FCAR, PRDX6, ANXA6, TG, VEGFD, IFNGR2, BST1, CALR, TOP1, CLU, ETHE1, CCL21, KIT, CDC37, PIK3CG, EFNB1, SCGB2A1, KAT6A, PAPPA, LY9, CPNE1, TAGLN2, CA6, FAM3D, LPO, CA3, PYY, IL1RAPL2, MSLN, DSG1, LRP1B, TNFRSF1B, GDI2, CDKN1B, COMMD7, ABL1, COL8A1, STX1A, DHH, PROC, RPS3, IGFBP4, EIF4H, COL18A1, C3, CRTAM, UCHL1, CCL23, IFNG, ADM, JAML, CRP, ERP29, TNNI2, KLK6, CX3CL1, CXCL1, ECM1, CD207, DLL1, PLXNB2, GZMH, FGF23, MAP2K1, TNFRSF1A, STAT1, PRLR, APP, GHR, CA7, SIRPA, RNF43, COLEC12, KLK13, CAMK2D, KIR3DL2, AZU1, TGFBR3, CST7, HGFAC, SPTAN1, ENG, CST5, PDE3A, GHRL, IGF1R, CDC42BPB, LAYN, TLR2, CSNK2A1, ENTPD3, IL17RB, THBS1, CXCL10, CD226, LTBR, PSME1, IL2RG, CLEC4M, ESM1, IBSP, TIMP3, TGM3, CAST, ICAM3, BIRC7, ANGPT4, CHL1, DSC3, PDE2A, NLGN4X, STC1, SIRT2, EIF4G2, EPHB6, UFC1, CCN6, EPS15L1, SLAMF7, TKT, GRN, LYVE1, DDC, CHGA, ASGR1, FGF7, IGFBP2, ENTPD1, IDE, CST6, TIE1, UBE2I, ACP1, CCL3, CA1, IL2RA, FER, ADAM12, ANGPTL4, IL1R2, TNFRSF11A, CEBPB, S100A9, BMPER, GPC6, CCL20, HP, TPM2, DNAJC19, CFI, GDNF, BGLAP, CD59, CCL7, IGFBP3, AMH, ULBP1, IFNGR1, YWHAE, CTSS, GRAP2, ADAMTS5, NOTCH2, HAPLN1, ACE2, TNFSF9, PSMA1, TNFRSF9, TNFRSF10A, PLAT, ESD, GP1BA, SOD3, FCRL3, IL37, IL20, MMP12, KLK14, NAAA, CD40LG, CYP3A4, FAM107B, FGF9, LRRTM1, PRSS22, FLT4, PAK6, AREG, RET, CASP3, ASAH2, RETN, ARSB, RSPO2, FCN1, FGF2, TGFB3, CFP, KRT18, WNK3, GAPDH, KIR3DS1, F9, ACAN, LRP1, HNRNPK, CD80, UBE2G2, PLA2G5, CTSB, CHI3L1, HEMK2, CNTN1, UNC5C, GZMA, PSME3, FAM3B, SGTA, TNFRSF12A, IFNA2, SERPINA7, TNC, NSFL1C, PRKCD, BCAR3, EFNB2, CHST15, HSD17B10, NID1, ERBB4, KEAP1, DCTPP1, PDE4D, UFM1, FGF6, EPB41, CD86, HJV, INSR, ESAM, EDA2R, TEK, PPP3R1, MSN, PDE5A, NACA, LDHB, H2AC25, TNNT2, CHKB, CXCL6, SEMA5A, CHST6, IGFBP6, SKP1, PRTN3, BID, PEBP1, TGFBI, SECTM1, IFNL2, CD4, SPOCK1, IL17D, IGF1, L1CAM, CDH12, SRC, MMP7, MYC, FGFR3, CDNF, WFIKKN1, PCNA, PLA2G10, DKK4, NME2, IDS, TLR4, TNFSF13B, CFHR5, SLPI, IL10RB, IL3RA, SPHK2, TF, AFP, PLAU, NEGR1, LTBP4, MICB, BIRC3, HS6ST1, GDF2, CSRP3, CNDP2, GREM1, TPI1, TPSB2, CSF1, MEPE, IGFBP1, IL17B, LCMT1, TNFSF18, TNFAIP6, RNASEH1, IL12RB2, BCAN, MPL, NTRK1, FLRT1, FGR, MMP3, EPHB2, PIANP, CRIPTO, CLEC1B, PGD, MAPKAPK5, PDGFB, GDF11, KLRK1, EPHA2, CCL1, HNRNPAB, MAPK8, PGK1, IL36A, TFF3, DIABLO, PPIE, LCORL, SERPINA4, PDXK, SERPINE1, CHST2, APOM, FGF17, CXCL5, NMT1, PPIA, PGF, TNFRSF6B, IL9, DPP7, TXNDC12, SST, CST3, SBDS, TACSTD2, CXCL9, ERBB2, GP6, JAM3, AFM, CCN2, C9, VTA1, H3C1, CPB2, PDGFA, BTC, DDR2, PSPN, TBK1, JAK2, EFNA3, SEMA3A, FABP3, NPPB, FLT3LG, SLITRK5, GZMB, CD63, SMAD3, KIRREL3, PTPN2, METAP1, SNX4, TNFRSF13B, AKR1A1, THPO, GH1, MAPK11, MAP2K2, USP25, MYBPC1, NR3C1, PDIA3, CCL13, IL12RB1, TNFRSF17, NAPA, APOE, JAM2, SERPING1, CASP2, FOLH1, EPOR, CD22, ULBP2, MCL1, PRKCG, GCKR, KLK12, MBL2, IL19, SPP1, KIR2DL4, JAG1, CD84, DPT, PDGFRB, NAMPT, ANXA1, ENO2, H2BC21, AGR2, RXFP1, ANXA5, ANP32B, CSF2, CTSZ, IL1B, IL13, PDK1, EDA, LGALS4, OSM, ICOSLG, IMPDH2, TNFSF15, PDGFRA, MAPK13, TPSG1, REN, VEGFA, PRKCB, PDE7A, TPM4, TPM1, CSF3, VTN, HIF1A, WNT7A, IL15RA, BSG, LY86, CD47, HGF, JAG2, MMP14, ABL2, CTSA, MDM2, PON1, S100A4, IL23R, CRLF2, C5, CCL16, DCN, CD5L, HMGN1, GPC2, PLA2G2A, IL18RAP, FAS, YWHAQ, RBM39, NGF, IL10, EPHA5, PLK1, FTCD, CKM, ACVR1B, IL6ST, ROBO3, PRKACA, SERPINF2, CDH3, VSIR, NUDCD3, SYNCRIP, BTK, DKK1, MAPK12, GPT, GNS, GOT1, IL17RD, PGAM1, CTF1, FGF12, LILRB1, IL22RA1, LTF, NTRK2, FGF20, IL17RC, CRYZL1
